Paper: PMC11213910
Gene lists read by software from the paper's tables and supplementary files (Rummagene). Names were converted to human gene symbols, whatever the organism studied; row order is not kept.

Column: 41598_2024_59223_MOESM1_ESM.docx-1-Table_S2_Normalizing_functions_for_criterion
Genes (5): C2 C3 C4A C5 C6
